Source: Rummagene, which extracts columns of genes from supplementary tables. Genes are given as human symbols even where the study used another organism, and not in the table's order.

Genes (2381): A1BG, A2M, A4GALT, ABAT, ABCC3, ABCC6, ABHD10, ABHD14A, ABRACL, ABRAXAS2, ABTB1, ACAA1, ACAA2, ACADM, ACADS, ACAT1, ACBD6, ACO1, ACO2, ACOT13, ACP1, ACP5, ACSL1, ACSM2A, ACSM2B, ACSM3, ACSS3, ACTA2, ACTB, ACTG1, ACTN1, ACTR10, ACVR1, ADA2, ADAM10, ADAM17, ADD1, ADD3, ADGRG1, ADGRG6, ADH5, ADIRF, ADISSP, AFAP1L2, AGPAT3, AGPS, AGRN, AGXT, AHNAK, AHNAK2, AHR, AHSA1, AIDA, AIF1, AIMP1, AK4, AKAP9, AKIP1, AKIRIN1, AKIRIN2, AKR1C3, AKR7A2, AKR7A3, AKT1S1, AKT3, ALAS1, ALDH1B1, ALDH4A1, ALDH6A1, ALDH9A1, ALDOB, ALG13, ALKBH3, ALKBH5, ALKBH7, ALOX5AP, AMN, AMOTL1, AMT, ANGPTL3, ANGPTL4, ANK2, ANK3, ANKH, ANKLE2, ANKRD12, ANKRD13D, ANKRD65, ANLN, ANO6, ANP32A, ANP32B, ANP32E, ANPEP, ANTXR1, ANXA11, ANXA2, ANXA3, ANXA5, AOC1, AOX1, AP1S2, AP1S3, AP2M1, AP2S1, AP3B1, AP3D1, AP4M1, APBB2, APEX1, API5, APOBEC3C, APOBEC3G, APOC1, APOE, APOM, APP, AQP1, AR, AREG, ARF1, ARF4, ARF5, ARFGAP1, ARFGAP3, ARGLU1, ARHGAP11A, ARHGAP29, ARHGAP35, ARHGAP5, ARHGDIB, ARID4B, ARID5B, ARL10, ARL2BP, ARL4C, ARL6IP1, ARLN, ARMCX2, ARPC2, ARPC3, ARPC5, ARPC5L, ARPP19, ARRB2, ARRDC2, ASF1B, ASPM, ASRGL1, ASS1, ATAD2, ATF3, ATF4, ATF7IP, ATG14, ATG3, ATG5, ATIC, ATP13A3, ATP1A1, ATP1B1, ATP1B3, ATP2C1, ATP5F1A, ATP5F1C, ATP5MC3, ATP5MG, ATP5MJ, ATP5MK, ATP5PB, ATP5PD, ATP5PF, ATP5PO, ATP6V0D1, ATP6V1F, ATPAF1, ATPSCKMT, ATRAID, AUH, AURKA, AURKB, AXL, B2M, B3GAT3, B3GNT9, B4GALT5, BAG2, BAMBI, BANF1, BARD1, BAX, BAZ2B, BBIP1, BBLN, BBOX1, BBS7, BCAM, BCAR1, BCAS2, BCL10, BCL7B, BCLAF1, BEX2, BEX4, BEX5, BGN, BHLHE40, BHLHE41, BHMT, BHMT2, BICC1, BIRC3, BIRC5, BKGD, BLCAP, BLOC1S1, BLVRA, BMERB1, BMP4, BNC2, BNIP2, BNIP3, BNIP3L, BOK, BORCS7, BRCA1, BRCA2, BRD3, BRF2, BRWD1, BSG, BST1, BST2, BTBD2, BTF3, BTG1, BTG2, BUB1, BUB3, BUD23, BUD31, C11orf71, C12orf75, C19orf33, C1QA, C1QB, C1QC, C1QTNF1, C1orf198, C1orf35, C2orf68, C3orf38, C5orf15, C6orf89, C8orf33, C8orf82, C9orf40, CA11, CA12, CA2, CACFD1, CACUL1, CACYBP, CALD1, CALM1, CALM2, CALM3, CALU, CAMK1, CAMK1D, CAMK2D, CAMLG, CAMSAP2, CAMTA1, CAND1, CAP1, CAPG, CAPNS1, CAPZA1, CARD16, CARS1, CASP2, CASP3, CASP4, CAST, CAT, CAV2, CAVIN1, CAVIN3, CBLB, CBR1, CBX3, CBX6, CC2D2A, CCDC12, CCDC126, CCDC180, CCDC198, CCDC28A, CCDC50, CCDC51, CCDC57, CCDC74A, CCDC80, CCDC85B, CCDC88B, CCDC9B, CCL15, CCL2, CCL3, CCL3L3, CCL4, CCL5, CCN2, CCN6, CCNA2, CCNB1, CCNB2, CCND1, CCND2, CCNDBP1, CCNE2, CCNG1, CCNG2, CCNI, CCNL2, CCNQ, CCNY, CCS, CCT6A, CD14, CD151, CD200, CD24, CD320, CD3D, CD3E, CD52, CD53, CD55, CD58, CD59, CD68, CD69, CD70, CD74, CD9, CD99, CDC42EP1, CDC42EP3, CDC42SE1, CDC50A, CDC7, CDC73, CDCA3, CDCA5, CDH6, CDIP1, CDK1, CDK10, CDK2, CDK2AP1, CDK2AP2, CDK4, CDK5RAP3, CDKN1A, CDKN1C, CDKN2A, CDKN2C, CDKN2D, CDKN3, CDV3, CEBPD, CELF2, CENPA, CENPE, CENPF, CENPK, CENPM, CENPN, CENPU, CENPW, CEP104, CEP15, CEP170, CEP55, CEP68, CEP89, CETN2, CFH, CFI, CFLAR, CGGBP1, CGNL1, CHCHD10, CHCHD2, CHCHD5, CHD2, CHD3, CHMP2A, CHMP3, CHMP4A, CHP1, CHPF, CHSY1, CHURC1, CIAO2A, CIB1, CIBAR1, CINP, CIRBP, CISD2, CISD3, CITED2, CITED4, CKAP2, CKLF, CKS1B, CKS2, CLDN1, CLDN10, CLDN3, CLEC18A, CLEC2B, CLOCK, CLPX, CLSTN1, CLTRN, CLU, CMC2, CMIP, CMPK2, CNDP2, CNIH4, CNN2, CNOT4, CNOT6L, CNOT9, CNPY3, CNTNAP3B, COBLL1, COG5, COL12A1, COL16A1, COL18A1, COL1A1, COL1A2, COL3A1, COL4A2, COL4A5, COL6A2, COL8A1, COLGALT1, COMMD2, COMMD4, COMMD7, COMMD8, COMMD9, COMT, COMTD1, COP1, COPZ1, CORO1A, CORO1B, COX16, COX17, COX20, COX4I1, COX5A, COX6A1, COX6B1, COX7A2, COX7B, COX7C, COX8A, COXFA4, COXFA4L3, CPLANE1, CPVL, CRB2, CRELD1, CRIM1, CRIP1, CRIP2, CRYAB, CRYZ, CRYZL1, CS, CSDE1, CSNK1E, CSNK1G3, CSNK2B, CSPP1, CSRP1, CSRP2, CST3, CSTB, CSTF1, CTBP2, CTDSP1, CTDSPL, CTHRC1, CTNNAL1, CTNNB1, CTSA, CTSB, CTSC, CTSD, CTSF, CTSH, CTSL, CTSS, CTTN, CTXN1, CUBN, CUEDC2, CUTA, CWC22, CXADR, CXCL1, CXCL14, CXCL16, CXCL2, CXCL6, CXCL8, CXCR4, CXXC5, CYB5A, CYB5B, CYBA, CYBRD1, CYC1, CYCS, CYFIP1, CYP1B1, CYP24A1, CYRIB, CYS1, CYSTM1, CYTL1, DAAM1, DAB2, DAG1, DALRD3, DAP, DAPK1, DAPL1, DAXX, DBI, DCAF7, DCAF8, DCBLD2, DCDC2, DCN, DCPS, DCTN2, DCTN6, DCUN1D5, DCXR, DDAH2, DDC, DDR1, DDT, DDX18, DDX39A, DDX50, DDX56, DECR1, DECR2, DEFB1, DEK, DENND10, DEPDC1, DEPDC1B, DERA, DGKZ, DGLUCY, DHFR, DHRS3, DHRS4, DHRS4L2, DHRSX, DHX15, DHX8, DHX9, DIAPH3, DIPK2A, DIXDC1, DKK3, DLGAP5, DMAP1, DMKN, DNAJA1, DNAJA2, DNAJB14, DNAJB9, DNAJC15, DNAJC17, DNAJC30, DNAJC4, DNAJC8, DNAJC9, DNM1, DNM2, DNMT1, DNMT3L, DOCK11, DOCK8, DOK2, DPCD, DPP4, DPYS, DR1, DRAM2, DRG1, DSG2, DSP, DSTN, DSTYK, DTD1, DTNBP1, DTX3L, DTYMK, DUS1L, DUSP23, DUT, DXO, DYNC1LI2, DYNC2I2, DYNC2LI1, DYNLL1, DYNLL2, DYRK2, EAF2, EBP, ECHS1, ECI2, EDIL3, EEF1A1, EEF1D, EEF1E1, EEF1G, EEF2, EFEMP2, EFNA5, EFNB1, EGR1, EIF1AY, EIF1B, EIF2AK2, EIF2D, EIF2S1, EIF2S3, EIF3D, EIF3H, EIF3I, EIF3L, EIF4A2, EIF4A3, EIF4E, EIF4EBP1, EIF4G2, EIF5A, EIF5B, EIPR1, ELAVL1, ELF2, ELF3, ELK3, ELL2, ELMOD3, ELN, ELOC, EMB, EMC10, EMC9, EMD, EMP3, EMX2, ENAH, ENKD1, ENO1, ENPEP, ENPP1, ENY2, EPAS1, EPB41L5, EPCAM, EPCIP, EPHA2, EPN1, EPSTI1, ERGIC1, ERI2, ERLN, ERP27, ESAM, ESRRA, ESYT2, ETFB, ETS1, ETV2, EVA1B, EXOSC8, EZH2, EZR, F2R, FAABTP, FABP1, FABP3, FABP4, FABP5, FADD, FAM107B, FAM110B, FAM111B, FAM114A1, FAM133B, FAM174B, FAM174C, FAM20C, FAM50B, FANCD2, FANCI, FAT1, FBXO21, FBXO22, FBXO5, FBXO9, FBXW4, FCER1G, FCGR2A, FCGR3A, FCGRT, FDPS, FEM1B, FEN1, FGD4, FGF2, FH, FHL1, FHL2, FILIP1L, FJX1, FKBP15, FKBP2, FKBP7, FKBP9, FLNA, FLNB, FLYWCH2, FN1, FN3KRP, FOLR1, FOS, FOSL2, FOXC1, FOXM1, FOXO3, FOXP1, FOXS1, FRG1, FRMD4B, FRMD8, FSAF1, FSCN1, FSTL1, FTCD, FTL, FUNDC2, FUS, FXYD1, FXYD2, FXYD3, FXYD4, FXYD6, FYB1, FZD1, FZR1, G0S2, G3BP2, GABARAPL2, GADD45B, GAL3ST3, GALNT11, GAMT, GANAB, GAPDH, GAS6, GATAD2B, GATC, GATM, GCC2, GCH1, GDA, GDF15, GET3, GFRA1, GGH, GGNBP2, GID8, GIGYF2, GIMAP4, GIMAP7, GINM1, GINS2, GIPC2, GK, GLDC, GLG1, GLIPR2, GLIS3, GLOD4, GLRX, GLRX3, GLRX5, GLT8D1, GMDS, GMFG, GMNN, GMPPA, GMPS, GNAI2, GNB1, GNG5, GNPDA1, GNPNAT1, GOLGA2, GOLGB1, GOLIM4, GOLPH3, GOT1, GPAA1, GPAT3, GPD1, GPR160, GPR183, GPR65, GPRC5C, GPS1, GPX3, GRIP1, GRPEL1, GSDMD, GSK3A, GSN, GSTCD, GSTO1, GTF2A2, GTF2I, GTF3C5, GTSE1, GYPC, GZMA, H1-0, H2AC25, H2AX, H2AZ1, H2AZ2, H4C3, HAAO, HACD3, HADH, HAGH, HAT1, HAUS2, HAUS6, HAUS7, HAVCR2, HBA2, HBB, HBEGF, HCFC1R1, HCST, HDAC5, HDHD3, HERC2, HERC5, HES1, HGD, HGS, HIBCH, HIF1A, HIGD2A, HINT1, HINT2, HJURP, HLA-A, HLA-B, HLA-C, HLA-E, HM13, HMCES, HMG20B, HMGA1, HMGB1, HMGB2, HMGB3, HMGCL, HMGN2, HMGN3, HMGN5, HMMR, HMOX1, HMOX2, HNF1B, HNMT, HNRNPA1L2, HNRNPF, HNRNPH1, HNRNPH3, HNRNPLL, HNRNPM, HNRNPR, HNRNPUL2, HOMER1, HOXA7, HOXA9, HPD, HPF1, HPGD, HPN, HPRT1, HRAS, HRH1, HSBP1, HSD11B1L, HSD17B10, HSD17B11, HSD17B12, HSD3B7, HSP90AA1, HSP90B1, HSPA12A, HSPA1B, HSPA5, HSPA8, HSPB1, HSPB2, HSPB8, HSPD1, HSPE1, HSPG2, HTRA1, HYAL2, HYI, IBTK, ICAM1, ID1, ID2, ID3, ID4, IDH2, IDI1, IDS, IER2, IER3, IER3IP1, IFI16, IFI27, IFI27L2, IFI35, IFI44, IFI44L, IFI6, IFIT1, IFIT3, IFITM2, IFNGR2, IFRD2, IFT20, IFT22, IFT25, IFT27, IFT54, IGF1, IGF2BP2, IGFBP2, IGFBP3, IGFBP5, IGFBP6, IGFBP7, IKBKG, IL32, IL4I1, ILF2, IMMT, IMP4, IMPA1, ING5, INO80E, INPP5F, INSIG2, INTS13, INTS6, IP6K1, IP6K2, IPO7, IPO8, IQGAP2, IRAG2, IRF2BP2, IRF2BPL, ISCA2, ISG15, ISG20, IST1, ISYNA1, ITGA11, ITGA3, ITGAV, ITGB1, ITGB1BP1, ITGB2, ITGB3BP, ITGB8, ITIH5, ITM2B, JAG1, JCHAIN, JKAMP, JMJD8, JPT1, JUN, JUNB, JUND, KANK1, KAT6A, KATNBL1, KCMF1, KCNJ15, KCNJ16, KCNT2, KCTD1, KCTD6, KDELR1, KDELR2, KDELR3, KDM1A, KGD4, KHK, KHSRP, KIAA1191, KIAA1671, KIF12, KIF14, KIF1C, KIF2A, KIF2C, KLF10, KLF6, KLHDC3, KLHL9, KLK5, KMT5B, KNG1, KNL1, KNSTRN, KPNA2, KRT10, KRT17, KRT18, KRT19, KRT23, KRT7, KRT8, KRTCAP2, KTN1, KXD1, LACTB2, LAMB2, LAMC1, LAMTOR1, LAMTOR2, LAMTOR4, LAMTOR5, LAP3, LAPTM4A, LAPTM5, LARP1, LARP4, LATS2, LAYN, LBH, LBR, LCP1, LDAF1, LDHB, LDLRAP1, LDOC1, LENG8, LEPR, LGALS1, LGALS2, LGALS3BP, LGALS9, LGMN, LIMS1, LIPA, LMAN1, LMCD1, LMNA, LMNB1, LMO7, LNPEP, LOXL1, LPAR6, LPCAT3, LPXN, LRATD2, LRP10, LRP2, LRP5, LRPAP1, LRPPRC, LRR1, LRRC32, LRRC41, LRRC58, LRRC59, LRRCC1, LRRFIP1, LSM14A, LSM3, LSM4, LSM5, LSM8, LSP1, LTB, LTBP2, LTBP3, LTBP4, LTBR, LUM, LUZP1, LY6E, LY96, LYPD1, LYPLA1, LYRM2, LYZ, LZTR1, LZTS2, M6PR, MACC1, MACROH2A1, MAD2L1, MAD2L2, MAFB, MAFF, MAGED1, MAGED2, MAGOHB, MAL, MAN1A1, MAN2C1, MAOA, MAP1B, MAP1LC3A, MAP2K2, MAP3K6, MAP3K7CL, MAP7D3, MAPK3, MAPKAP1, MAPRE1, MARCKSL1, MARF1, MAT2A, MAU2, MAVS, MAZ, MBD2, MBIP, MBNL2, MCM4, MCM6, MCM7, MCRIP2, MCUB, MCUR1, MDH1, MECP2, MED19, MED30, MED31, MEGF9, MEST, METAP2, METTL9, MFAP2, MFGE8, MGAT1, MGAT4C, MGP, MGST1, MGST2, MGST3, MIB2, MICOS10, MICU2, MID1IP1, MIER1, MIF, MIGA1, MINDY2, MIOX, MIS18A, MIS18BP1, MITD1, MKI67, MKKS, MLEC, MLLT1, MLST8, MLYCD, MMAB, MMADHC, MMP14, MMP7, MMUT, MNDA, MOB1A, MOSPD3, MPC2, MPDU1, MPP1, MPST, MRAS, MRC2, MRFAP1, MRFAP1L1, MRM2, MRPL11, MRPL12, MRPL13, MRPL2, MRPL21, MRPL22, MRPL36, MRPL37, MRPL41, MRPL42, MRPL9, MRPS11, MRPS12, MRPS14, MRPS16, MRPS2, MRPS31, MRPS34, MRPS35, MRPS5, MRPS6, MRPS9, MS4A4A, MS4A6A, MS4A7, MSC, MSLN, MSR1, MT-ATP6, MT-CO1, MT-CO2, MT-CO3, MT-CYB, MT-ND1, MT-ND2, MT-ND3, MT-ND4, MT-ND4L, MT-ND5, MT-ND6, MT1E, MT1H, MT1M, MT1X, MTA1, MTCH2, MTFP1, MTFR1L, MTHFD2, MTHFS, MTLN, MVP, MX1, MXRA8, MYADM, MYC, MYDGF, MYL3, MYL6B, MYL9, MYLIP, MYLK, MYO1C, MYO6, N4BP2L2, NAA38, NAALADL1, NACA, NADK, NAMPT, NAPRT, NAPSA, NARS1, NAT14, NAT8, NBDY, NBL1, NCAPD2, NCAPG, NCK1, NCKAP1, NCKAP1L, NCOA6, NCOR2, NDC1, NDFIP1, NDFIP2, NDN, NDRG1, NDRG2, NDUFA10, NDUFA12, NDUFA2, NDUFA5, NDUFA6, NDUFA8, NDUFAF1, NDUFAF4, NDUFAF6, NDUFAF8, NDUFB1, NDUFB2, NDUFB3, NDUFB5, NDUFB8, NDUFS1, NECTIN2, NEDD8, NEFL, NEK2, NELFB, NELFCD, NELFE, NEO1, NEU1, NEURL1B, NFAT5, NFE2L2, NFIA, NFIB, NFKBIZ, NFYB, NHERF1, NHERF2, NHLRC2, NICOL1, NINJ1, NIPSNAP2, NIT2, NKG7, NLRP1, NME3, NME5, NMRK1, NMT2, NNMT, NOL9, NOP10, NOP53, NOP58, NPC2, NPDC1, NPNT, NPR1, NPR3, NQO2, NR1D2, NR1H2, NR1H4, NR2C2AP, NR2F2, NR4A1, NRBP1, NRDE2, NREP, NRP2, NSA2, NSFL1C, NSMF, NT5C, NT5DC1, NT5DC2, NT5E, NTAN1, NTHL1, NTM, NTMT1, NTN4, NUCB1, NUDC, NUDT1, NUDT16, NUDT2, NUDT21, NUDT3, NUDT5, NUDT7, NUDT8, NUF2, NUP50, NUP58, NUPR1, NUSAP1, NXN, OAS1, OAS2, OAZ2, OCIAD2, ODC1, ODF2L, OGDH, OGDHL, OGFRL1, OIP5, OLA1, OLFML2B, ORAI2, OSBPL10, OSBPL8, OSGEP, OSMR, OSTF1, OSTM1, OXLD1, OXR1, P3H3, P4HB, PABPN1, PACS1, PACSIN3, PAFAH1B2, PAG1, PAK1, PALLD, PALM, PANK3, PAOX, PAPPA, PAPPA2, PAQR5, PARD6B, PARN, PARP1, PARP14, PARP3, PARPBP, PAWR, PAX8, PAXBP1, PBK, PBLD, PBX1, PCBD1, PCBP2, PCCA, PCCB, PCDH9, PCGF5, PCID2, PCK1, PCK2, PCLAF, PCLO, PCMTD1, PCNA, PCNP, PCNX1, PCSK1N, PDAP1, PDCD4, PDCD6IP, PDCL3, PDE1A, PDGFA, PDGFC, PDIA3, PDIA4, PDK2, PDLIM1, PDLIM2, PDLIM3, PDLIM4, PDLIM7, PDPR, PDXDC1, PDZK1, PECR, PEF1, PEMT, PER2, PERP, PEX11B, PEX2, PFDN1, PFDN6, PFN1, PFN2, PGA5, PGAM1, PGD, PGLS, PGP, PGPEP1, PGRMC2, PHF2, PHGDH, PHKG1, PHKG2, PHLDA3, PHLDB2, PHPT1, PHYH, PHYHIPL, PIERCE1, PIEZO1, PIGR, PIN4, PINK1, PITPNM1, PITRM1, PJA2, PKD2, PKN1, PLAAT3, PLAAT4, PLAGL1, PLAT, PLAU, PLCD1, PLCE1, PLEKHA4, PLEKHB2, PLEKHH2, PLIN2, PLK1, PLK2, PLOD2, PLPP1, PLPP3, PLS3, PLSCR1, PMEPA1, PMP22, PNISR, PNN, PNPO, PNRC2, POC1A, POLDIP2, POLE4, POLK, POLR2J2, POLR2J3, POLR2K, POLR3K, POMP, PON2, POP4, POU5F1, PPA2, PPCS, PPIA, PPIE, PPIF, PPM1A, PPM1K, PPP1CA, PPP1R10, PPP1R11, PPP1R15A, PPP1R21, PPP1R35, PPP1R3C, PPP1R7, PPP2R1A, PPP2R5C, PPP2R5E, PRAF2, PRAP1, PRC1, PRDM2, PRDX3, PRDX4, PRDX5, PRDX6, PRELID1, PRELID3B, PREPL, PRICKLE1, PRKACB, PRKDC, PRMT9, PROM1, PRPS1, PRPSAP1, PRR13, PRRC2B, PRRC2C, PRSS23, PSAT1, PSIP1, PSMA3, PSMA4, PSMA5, PSMB10, PSMB8, PSMB9, PSMC2, PSMC5, PSMD1, PSMD13, PSMD14, PSMD6, PSMD9, PSME2, PSMF1, PSMG1, PSMG2, PSPC1, PTAR1, PTCD3, PTGDS, PTGES3, PTGR1, PTH1R, PTMS, PTN, PTOV1, PTPN1, PTPN14, PTPRC, PTPRF, PTPRS, PTS, PTTG1, PTTG1IP, PUDP, PUM1, PURA, PXDN, QDPR, QPRT, QTRT1, R3HCC1, R3HDM2, RAB11FIP3, RAB11FIP5, RAB13, RAB1B, RAB20, RAB23, RAB27A, RAB29, RAB34, RAB3B, RAB3D, RAB4A, RAB5IF, RAB6A, RAB7A, RAB8A, RABAC1, RABGGTB, RABIF, RABL2B, RAC2, RACK1, RAD21, RAD51AP1, RAD51C, RAI14, RALGAPA1, RAN, RANBP1, RANBP10, RAP1A, RAP2B, RARRES2, RASSF10, RASSF7, RBBP7, RBIS, RBKS, RBM17, RBM23, RBM3, RBM39, RBM42, RBM47, RBM6, RBM8A, RBMS3, RBP4, RBP5, RCAN2, RCC1, RCN1, RCN2, RDH11, RDH14, RDX, RECQL, RENBP, RERG, REST, REXO2, REXO4, RFC4, RFK, RFX1, RGL3, RGS1, RGS10, RGS4, RGS5, RHBDD2, RHBDF2, RHEB, RHEX, RHOA, RHOBTB1, RHOBTB3, RHOT1, RIDA, RILPL2, RIN2, RMND5A, RNASEH2A, RNF11, RNF121, RNF144B, RNF146, RNF168, RNF213, RNF5, RNF6, RNF7, RNPS1, ROCK1, ROPN1L, RPA3, RPAIN, RPF1, RPGRIP1L, RPL10, RPL10A, RPL11, RPL13, RPL13A, RPL14, RPL15, RPL18, RPL18A, RPL22, RPL23, RPL24, RPL27A, RPL3, RPL30, RPL31, RPL32, RPL34, RPL35A, RPL37, RPL39, RPL39L, RPL4, RPL5, RPL6, RPL7A, RPL7L1, RPL8, RPLP0, RPRD1A, RPRD2, RPS10, RPS12, RPS14, RPS15A, RPS16, RPS19, RPS2, RPS26, RPS27, RPS27A, RPS27L, RPS28, RPS3, RPS4X, RPS6, RPS6KA2, RPS6KB2, RPS8, RPS9, RPUSD2, RPUSD3, RRAD, RRAGC, RRAS, RRM1, RRM2, RSBN1L, RSL1D1, RSL24D1, RTF1, RTKN, RTL6, RTL8A, RTN3, RTRAF, RUNX1, RUVBL1, RXRA, S100A1, S100A11, S100A16, S100A4, S100A6, S100A9, SAC3D1, SAE1, SAMD9L, SAMHD1, SAMSN1, SARNP, SBF2, SBSPON, SCAF1, SCAF11, SCD, SCIN, SCNM1, SCO2, SCPEP1, SCRN1, SCX, SCYL1, SDC1, SDC2, SDC4, SDF2L1, SDHAF1, SDHB, SDHD, SEC11A, SEC22C, SEC61A1, SEC62, SEC63, SECISBP2L, SELENOI, SELENOM, SELENOS, SELPLG, SEPHS1, SEPTIN11, SEPTIN7, SERINC5, SERPINA1, SERPINB6, SERPINE2, SERPING1, SERTAD1, SERTAD4, SETD3, SEZ6L2, SF3B1, SF3B6, SFRP2, SFT2D1, SFXN1, SGCE, SGK1, SGO1, SH3BGRL3, SH3BP4, SHOC2, SIGIRR, SIPA1, SIPA1L2, SIRAL1, SIVA1, SKA2, SKIC8, SKIL, SLBP, SLC12A2, SLC12A4, SLC12A7, SLC13A1, SLC16A1, SLC16A9, SLC17A3, SLC18B1, SLC22A12, SLC25A1, SLC25A17, SLC25A25, SLC25A3, SLC25A37, SLC25A4, SLC25A5, SLC25A6, SLC27A2, SLC29A1, SLC2A2, SLC2A4RG, SLC30A6, SLC35B3, SLC35F5, SLC38A10, SLC39A14, SLC39A9, SLC3A1, SLC40A1, SLC44A2, SLC48A1, SLC4A2, SLC4A4, SLC5A12, SLC5A3, SLC6A6, SLC75A1, SLC7A7, SLC9A6, SLC9D1, SLIRP, SLMAP, SLPI, SLTM, SLX9, SMAP1, SMARCA4, SMARCE1, SMC2, SMC3, SMC4, SMC6, SMDT1, SMG5, SMIM22, SMIM24, SMIM26, SMIM29, SMIM30, SMPDL3A, SMS, SMTN, SNAP23, SNCA, SNF8, SNRNP25, SNRNP27, SNRNP40, SNRPB2, SNRPD1, SNRPE, SNRPG, SNRPN, SNU13, SNX10, SNX12, SNX14, SNX17, SNX18, SNX29, SNX6, SNX7, SOCS3, SOD1, SOD2, SORBS3, SORD, SOX4, SOX6, SP100, SPA17, SPARC, SPATA32, SPATC1L, SPATS2L, SPC25, SPCS3, SPDL1, SPECC1, SPI1, SPINT2, SPNS1, SPOCK1, SPOCK2, SPON2, SPP1, SPRY1, SPRYD3, SPSB3, SRD5A3, SREK1, SRGAP1, SRGN, SRP54, SRP72, SRP9, SRPK1, SRPRB, SRSF5, SSBP4, SSNA1, SSPN, SSR3, SSR4, SSRP1, ST13, ST3GAL1, ST3GAL6, STAP2, STARD10, STAT1, STAT2, STAT3, STAU1, STK17B, STK24, STMN1, STPG1, STRADB, STX17, STX3, STXBP3, SUB1, SUCLG1, SUCLG2, SUGP2, SULF1, SULF2, SULT1C4, SUMO2, SUPT4H1, SURF4, SUV39H1, SUZ12, SVIL, SVIP, SWAP70, SWI5, SYK, SYNC, SYNCRIP, SYNE2, SYNJ2BP, SYTL2, TACC2, TACC3, TACO1, TACSTD2, TAF1, TAF9, TAGLN, TAGLN3, TANK, TAP2, TARDBP, TATDN3, TAX1BP1, TAX1BP3, TBCB, TBCCD1, TBL1X, TCEA2, TCEAL4, TCEAL8, TCEAL9, TCF19, TCF4, TEAD1, TECR, TEX264, TEX30, TFAM, TFDP2, TFF3, TFPI, TFPI2, TGFB1, TGFB1I1, TGM2, THAP4, THBS1, THEM6, THOC3, THOC7, THY1, THYN1, TIAL1, TIMM10, TIMM8A, TIMMDC1, TIMP1, TIMP2, TIMP3, TINAG, TINAGL1, TJP2, TK1, TKT, TLE5, TLN1, TLNRD1, TLR3, TM2D1, TM2D3, TM4SF1, TMBIM6, TMCO6, TMED5, TMEM102, TMEM106C, TMEM107, TMEM11, TMEM123, TMEM126A, TMEM129, TMEM139, TMEM167A, TMEM170A, TMEM176A, TMEM176B, TMEM179B, TMEM183A, TMEM191B, TMEM205, TMEM214, TMEM219, TMEM220, TMEM223, TMEM256, TMEM267, TMEM33, TMEM43, TMEM45A, TMEM47, TMEM52B, TMEM60, TMEM69, TMEM80, TMEM98, TMEM9B, TMOD3, TMPO, TMT1A, TMT1B, TMUB1, TMUB2, TNC, TNFAIP1, TNFRSF11B, TNFRSF12A, TNFRSF14, TNFRSF1B, TNFSF10, TNIP2, TNNI1, TNPO1, TNRC6A, TNRC6B, TNS1, TNS3, TOB2, TOM1L2, TOMM22, TOMM40, TOMM5, TOP2A, TOP6BL, TOR1AIP2, TP53, TP53INP1, TPBG, TPD52L2, TPI1, TPM1, TPM2, TPM4, TPMT, TPRA1, TPRKB, TPSAB1, TPSB2, TRAF2, TRAF4, TRAM1, TRAPPC4, TREM2, TRIM22, TRIM59, TRIM69, TRIP10, TRIP6, TRIQK, TRMT2A, TRPM7, TSC22D1, TSC22D4, TSEN54, TSKU, TSLIG1, TSLIG3A, TSPAN1, TSPAN3, TSPAN4, TSPAN5, TSPO, TSTD3P, TTC1, TTC3, TTF2, TUBA1A, TUBA1B, TUBA1C, TUBA4A, TUBB, TUBB4B, TUBB6, TUSC1, TXN, TXNDC11, TXNDC17, TXNRD1, TYMS, TYROBP, U2SURP, UACA, UBA1, UBA6, UBAC1, UBALD2, UBAP2L, UBB, UBE2A, UBE2C, UBE2E2, UBE2L3, UBE2L6, UBE2M, UBE2N, UBE2Q2, UBE2S, UBE2T, UBE3C, UBR4, UBXN1, UBXN11, UBXN4, UBXN8, UCHL1, UCHL3, UCP2, UGCG, UGDH, UGP2, UGT2A3, UGT2B7, UGT3A1, UHMK1, UHRF1, ULK1, UNC45A, UNG, UQCC1, UQCC2, UQCC3, UQCR10, UQCR11, UQCRB, UQCRC2, UQCRH, UQCRQ, UROD, USP1, USP18, USP25, USP48, USP5, UTP18, VAMP2, VAMP5, VAPA, VAPB, VASN, VCAM1, VCAN, VDAC1, VDAC2, VDAC3, VIM, VKORC1, VMA22, VMP1, VOPP1, VPS11, VPS26A, VPS26C, VPS29, VPS33A, VPS35, VPS51, VPS72, VRK1, WARS1, WARS2, WASL, WDR13, WDR6, WDR76, WDR83OS, WFDC2, WHR1, WIPF1, WIPI2, WLS, WNK1, WNT2B, XAF1, XRCC1, YBX1, YBX3, YIPF5, YTHDC1, YWHAH, YWHAQ, YWHAZ, ZBED11, ZBTB20, ZC3H11A, ZC3H15, ZC3H4, ZC3HAV1, ZCCHC10, ZCCHC3, ZDHHC21, ZDHHC6, ZFAND2A, ZFP36, ZFP36L1, ZFYVE21, ZMAT3, ZNF134, ZNF146, ZNF33A, ZNF397, ZNF514, ZNF516, ZNF576, ZNF580, ZNF608, ZNF609, ZNF654, ZNF655, ZNF684, ZNF791, ZNF865, ZNG1B, ZNHIT6, ZNRD2, ZRANB2, ZSCAN31, ZWILCH, ZWINT, ZYX
Column: CTM2-12-e1010-s009.xlsx-PTdeg_20220519-Fib
Caption: Supporting Information  Click here for additional data file

Genes (1218): AAK1, AAMDC, ABHD2, ABI2, ABRACL, ABTB1, ACAA1, ACADSB, ACADVL, ACAN, ACBD6, ACO1, ACOT13, ACOT7, ACOT8, ACTC1, ACTN1, ACTN4, ACTR1B, ACTR6, ACY3, ADCY3, ADGRA2, ADGRE5, ADGRL3, ADI1, ADRM1, AEBP2, AGO2, AGTRAP, AGXT2, AIF1L, AIFM1, AIG1, AIP, AK1, AK4, AKR7A2, AKR7A3, AKT1S1, ALDOB, ALG5, AMN1, ANAPC7, ANGPT1, ANGPTL3, ANK2, ANKLE2, ANP32B, ANPEP, ANTXR1, ANXA1, AP1M2, AP2A2, APEX1, APIP, APMAP, APOE, APOOL, APP, ARF5, ARFIP1, ARFRP1, ARGLU1, ARHGAP5, ARID1B, ARID5A, ARIH2, ARL2, ARL6IP4, ARL6IP5, ARL8B, ARMCX2, ARMCX6, ARPC1A, ARPC3, ARPC5, ARPC5L, ASS1, ATF1, ATF4, ATF6B, ATG101, ATOX1, ATP1A1, ATP1B1, ATP1B2, ATP2A2, ATP5IF1, ATP5MC1, ATP5MC3, ATP5PD, ATP5PF, ATP5PO, ATP6V0E1, ATP6V1F, AUH, AZGP1, AZIN1, B3GNT2, B4GALT1, BAG3, BAX, BBOX1, BCAM, BCAR1, BCAS3, BCAS4, BCL2L1, BCL7C, BEX3, BHMT, BHMT2, BKGD, BLOC1S1, BLOC1S2, BLTP1, BRD2, BRD9, BROX, BUD31, C11orf24, C11orf96, C14orf119, C18orf32, C1R, C1orf167, C1orf54, C1orf56, CA11, CA12, CA2, CACNA1H, CALM3, CAMK1, CAMK2G, CAMK2N1, CAMTA1, CAND1, CANX, CAPN1, CARD19, CAV1, CAV2, CAVIN1, CAVIN3, CBX5, CBX7, CCDC12, CCDC14, CCDC3, CCDC85B, CCDC91, CCL3, CCL4L2, CCN1, CCNI, CCSER2, CCT4, CD320, CD47, CD52, CD58, CD74, CD9, CD93, CDC123, CDC37, CDC5L, CDK2AP2, CDK4, CDKN1A, CDKN2C, CDV3, CEBPZOS, CETN2, CFAP68, CGGBP1, CHCHD1, CHCHD10, CHCHD2, CHLSN, CHMP1A, CHMP4A, CHMP4C, CHORDC1, CHP1, CHPT1, CIRBP, CIRSR, CISD1, CISD2, CITED2, CITED4, CKB, CKMT2, CLDND1, CLK1, CLNS1A, CLTRN, CLU, CMC1, CMPK1, CNIH4, CNN1, CNN2, CNOT9, CNPY2, COA4, COA6, COBLL1, COL12A1, COL18A1, COL4A1, COL6A2, COMMD1, COMMD4, COMT, COMTD1, COPS7A, COPS9, COQ4, COX17, COX4I1, COX5A, COX5B, COX6B1, COX7B, COX7C, COX8A, COXFA4, COXFA4L2, CPE, CPED1, CPNE1, CRELD1, CREM, CRIM1, CRIP1, CRIP2, CRK, CRLS1, CRYAB, CRYL1, CSDE1, CSE1L, CSRP2, CST3, CSTB, CTBP1, CTBP2, CTDSP1, CTNNBL1, CTSA, CTSH, CTTN, CUBN, CUTA, CWC27, CWF19L2, CXCL14, CYB5A, CYB5B, CYB5R3, DAAM1, DAB2, DAP, DAZAP2, DBI, DCPH1, DCTN2, DCTPP1, DCXR, DDAH1, DDIT4, DDOST, DDRGK1, DDT, DDX18, DDX24, DDX39A, DDX3X, DDX42, DDX46, DECR1, DEPP1, DES, DHPS, DHRS3, DHRS4, DHRS4L2, DHRS7, DHX15, DHX29, DHX36, DICER1, DIPK2A, DKK3, DMPK, DNAJC10, DNAJC15, DNAJC19, DNAJC21, DNAJC7, DNPH1, DPEP1, DPH5, DPM2, DPP7, DPYSL3, DRAM2, DRAP1, DUSP1, DUSP23, DUT, DYNC1H1, DYNC2I1, DYNLL1, DYNLT1, EAPP, ECE1, ECHS1, ECI2, ECRG4, EDIL3, EDNRA, EEA1, EEF1D, EEF2, EFCAB14, EFHD1, EHD2, EID1, EIF1AY, EIF2A, EIF2B3, EIF2S3, EIF3G, EIF3H, EIF3K, EIF3L, EIF4B, EIF4E2, EIF4G2, EIF4H, EIF5A, EIF6, ELAVL1, ELN, ELOC, ELOVL5, ELP5, EMC2, EMP3, ENAH, ENG, ENSA, ENTPD1, ENTPD3, ENY2, EPAS1, EPDR1, EPS8, ERI3, ERICH1, ERLEC1, ESYT2, ETFB, ETNK2, EWSR1, EXOC7, EXTL2, EZR, FAAP20, FABP1, FAM151A, FAM204A, FAM219B, FAM76A, FAU, FBXL15, FBXL22, FBXO21, FBXO7, FDX1, FH, FHL1, FHL2, FHL3, FIBIN, FKBP4, FN1, FNBP1, FNIP1, FNTA, FOS, FOSB, FOXS1, FTL, FUNDC1, FUOM, FUS, FXYD1, FXYD2, FXYD6, FYTTD1, G0S2, G3BP1, G6PD, GABARAP, GABARAPL2, GADD45A, GADD45B, GADD45GIP1, GALNT11, GANAB, GAPDH, GAR1, GAS6, GASK1B, GCHFR, GCSH, GGA1, GINM1, GJA4, GJA5, GLRX, GLYAT, GLYATL1, GNAI3, GNAS, GNB2, GNG12, GPATCH8, GPNMB, GPRIN3, GPX3, GREM2, GRHPR, GRPEL1, GRSF1, GSTA1, GSTA2, GSTM3, GSTO2, GTF2A2, GTF2F1, GUCY1A1, GUCY1B1, GULP1, GYPC, H1-2, H2AC6, H2AZ2, H3-3B, HABP4, HACD1, HADHB, HAUS1, HERPUD1, HES1, HES4, HEXA, HEYL, HGD, HIGD2A, HINT1, HIRIP3, HLA-A, HLA-B, HLA-C, HLA-DPB1, HMG20B, HMGB1, HMGXB4, HNRNPA0, HNRNPA1, HNRNPA1L2, HNRNPD, HNRNPDL, HNRNPF, HNRNPH1, HNRNPH3, HNRNPK, HNRNPM, HNRNPUL1, HOXB2, HP1BP3, HPD, HPRT1, HRH2, HSBP1, HSD17B12, HSP90AA1, HSP90B1, HSPA5, HSPB7, HSPE1, HYPK, ID1, ID3, ID4, IER2, IER3IP1, IFI27, IFI27L1, IFI6, IFITM1, IFITM2, IFNGR1, IFT57, IGBP1, IGFBP4, IGFBP5, IGFBP6, IGFBP7, IK, IL17B, IL32, ILF2, IMP4, INF2, INO80E, INSIG1, INSIG2, INSR, IP6K2, IQGAP1, IQSEC2, IRF2BP2, IRF2BPL, IRF3, ISG15, ISOC2, IST1, ITGA7, ITGA8, ITGB1BP1, ITGB3BP, ITGB5, ITIH5, JAK1, JCHAIN, JMJD1C, JUNB, JUND, KANK2, KAT5, KCNA5, KCNMA1, KCNMB1, KDSR, KGD4, KHK, KIAA1191, KIF1C, KLF2, KLHL23, KLHL24, KLHL9, KMT2E, KRT19, KRT8, LAMA5, LAMB2, LAMTOR3, LAMTOR5, LAPTM4A, LASP1, LBH, LDB3, LDHA, LDHB, LEPROT, LGALS2, LGALS3, LGALS3BP, LGMN, LITAF, LMNA, LMO4, LPP, LRP2, LRRC32, LRRC59, LSM1, LSM3, LSM6, LSMEM2, LTAP1, LTF, LUC7L3, LY6E, LYPLAL1, LYRM4, MAF, MAGED2, MAGOH, MAN1A2, MANBAL, MANF, MAOA, MAP1B, MAP2K1, MAP2K2, MAP4K5, MAP7D1, MAPRE1, MAT2A, MAT2B, MBNL1, MCAM, MCCD1, MCL1, MCTS1, MDH1, MDH2, MECP2, MED11, MED4, MEF2C, MEIS2, MFAP4, MGP, MGST1, MICOS13, MICU2, MIDEAS, MIF, MIOX, MORF4L1, MORN2, MPHOSPH8, MPV17, MRPL23, MRPL41, MRPL47, MRPL50, MRPS12, MRPS14, MRPS16, MRPS18B, MRPS22, MRPS28, MRPS31, MRPS33, MRPS34, MRPS5, MRPS6, MSRA, MSRB3, MT-ATP6, MT-CO1, MT-CO2, MT-CO3, MT-CYB, MT-ND1, MT-ND4, MT-ND4L, MT-ND5, MT1E, MT1F, MT1H, MT2A, MTCH2, MTLN, MTUS1, MXD4, MYADM, MYH11, MYL12A, MYL12B, MYO1C, MYOM1, MYOM2, MZT1, N4BP2L2, NAA20, NAB1, NAPRT, NAT8, NBEAL1, NBL1, NCOA4, NDFIP1, NDUFA12, NDUFAB1, NDUFAF3, NDUFAF4, NDUFB10, NDUFB2, NDUFB4, NDUFB9, NDUFS4, NEK9, NENF, NES, NET1, NFE2L2, NFIX, NKX3-1, NME2, NOAZFP, NONO, NOP10, NOTCH3, NPTN, NPY1R, NR1H2, NR2F2, NR4A1, NRGN, NRP1, NSL1, NSRP1, NT5DC2, NTHL1, NTMT1, NTN4, NUB1, NUCB1, NUCB2, NUCKS1, NUDT5, NUP37, NUPR1, OCIAD2, OGA, OGDH, OR51E1, OSTC, OSTF1, P2RX1, P4HTM, PABPC1, PABPC4, PACSIN2, PAPSS1, PARM1, PARP1, PCBD1, PCF11, PCID2, PCK1, PCM1, PCP4, PCSK1N, PCSK7, PDCD4, PDE1A, PDE4C, PDE5A, PDGFA, PDGFC, PDIA3, PDIA4, PDIA6, PDLIM2, PDLIM3, PDLIM7, PDZK1, PDZK1IP1, PEPD, PET100, PEX16, PFDN2, PFDN4, PFKL, PGAM1, PGRMC1, PGRMC2, PHF20L1, PHF3, PHLDA3, PHLDB2, PHYH, PIAS1, PICALM, PIGC, PIGK, PIGP, PIGR, PIN4, PKM, PLAAT3, PLAAT4, PLEKHA4, PLEKHB2, PLEKHH3, PLS3, PLSCR1, PLXNB2, PNISR, POLD4, POLDIP2, POLR2B, POLR2J3, POLR2K, POLR2M, POMP, PON2, PPDPF, PPFIBP1, PPIB, PPIC, PPIG, PPIL4, PPM1B, PPP1CB, PPP1R14A, PPP1R15A, PPP1R3C, PPP2R2B, PPP3R1, PPT1, PRAP1, PRDX1, PRKAR1A, PRKG1, PRMT1, PRODH2, PRPF19, PRPF38B, PRPSAP1, PRR13, PRRC2B, PRSS23, PRXL2A, PSMB2, PSMB8, PSMC4, PSMD11, PTEN, PTGES3, PTGR1, PTMA, PTN, PTOV1, PTP4A3, PTPN11, PTS, PUF60, PUM1, PURA, PUS7L, PXMP2, QDPR, QPRT, RAB11B, RAB11FIP3, RAB13, RAB17, RAB3GAP1, RAB4A, RAB5B, RAB5C, RAB5IF, RAB8A, RABEP1, RABIF, RAC1, RACK1, RAD23A, RAF1, RAI14, RALY, RARS1, RASSF3, RBCK1, RBFA, RBFOX2, RBM17, RBM3, RBM6, RBP1, RBP5, RCAN2, RCHY1, RDH11, REEP3, REG1A, RELA, REPIN1, RERGL, REX1BD, REXO2, RFC1, RFK, RGCC, RGS4, RGS5, RHOT1, RIDA, RILPL2, RIN2, RNF13, RNF130, RNF149, RNF152, RNF167, RNF38, RNF7, RPL12, RPL17, RPL18, RPL18A, RPL23, RPL28, RPL35, RPL36, RPL37, RPL37A, RPL38, RPL4, RPL41, RPL5, RPN1, RPP21, RPP30, RPS15A, RPS19BP1, RPS2, RPS21, RPS26, RPS27, RPS28, RPS29, RPS3, RPS5, RPS8, RPS9, RRAD, RRAGC, RRAS, RRBP1, RRP15, RSBN1, RSL24D1, RTCA, RTN3, RTRAF, RUVBL2, RWDD1, RXYLT1, S100A1, S100A4, S100A6, S1PR3, SAFB, SAP18, SAR1B, SBDS, SCCPDH, SDC1, SDC2, SDF2, SDF2L1, SELENOH, SELENOM, SELENOP, SELENOS, SENP6, SEPTIN4, SEPTIN9, SERBP1, SERF2, SERINC1, SERP1, SERPINA1, SERPINF2, SET, SF1, SF3A1, SF3B1, SF3B5, SFPQ, SFXN1, SGCA, SGTA, SH3BGRL3, SH3BP5, SH3YL1, SHARPIN, SIVA1, SKA2, SLC13A1, SLC13A3, SLC22A6, SLC25A1, SLC25A5, SLC35F6, SLC3A1, SLC41A3, SLC5A12, SLC66A3, SLC6A13, SLC7A2, SLC8A1, SLU7, SMAD5, SMAP1, SMARCC2, SMARCD3, SMARCE1, SMIM19, SMIM20, SMIM24, SMIM29, SMU1, SNAP23, SNAPC2, SNCG, SNRPB, SNRPE, SNX17, SNX3, SNX5, SOD1, SOD3, SORBS3, SPARCL1, SPATS2L, SPCS3, SPEG, SPP1, SPRY1, SRGN, SRI, SRPRB, SRSF1, SRSF10, SRSF11, SRSF2, SRSF3, SRSF5, SRSF6, SSPN, SSR1, SSR3, STAG1, STARD7, STAT6, STING1, STIP1, STRN3, STX12, SUCLA2, SUCLG1, SUGT1, SUMO2, SUN1, SUN2, SUSD5, SVIL, SYNE2, SYNGR1, SYNPO, SYNPO2, SYPL1, TAF12, TAF15, TAF9, TAGLN, TALDO1, TAOK3, TATDN1, TAX1BP3, TBCA, TBCB, TBCC, TBL1X, TBL1XR1, TBX2, TCEA2, TCEAL2, TCEAL8, TCEAL9, TCN2, TES, TFPT, TGM2, THNSL2, THOC2, THOC7, THUMPD1, THY1, TIMMDC1, TIMP1, TIMP2, TIMP3, TIMP4, TINF2, TKT, TLE1, TLE4, TLE5, TMA16, TMBIM6, TMED1, TMED7, TMEM101, TMEM109, TMEM115, TMEM120A, TMEM123, TMEM126A, TMEM167A, TMEM176B, TMEM203, TMEM205, TMEM256, TMEM33, TMEM41B, TMEM47, TMEM80, TMEM87A, TMEM9, TMSB4X, TMTC1, TNFRSF12A, TNNC1, TNPO1, TOMM22, TOMM7, TOP2B, TOR1AIP2, TPM1, TPM2, TPM4, TPT1, TRAPPC4, TRAPPC6B, TRIM28, TRIM47, TRIOBP, TSN, TSPAN14, TSPAN3, TSPYL1, TST, TTC17, TTC38, TUBA1A, TUBA1B, TUBA1C, TUSC2, TWSG1, TXN, TXNDC17, UBA1, UBA3, UBC, UBE2L6, UBE2Q2, UBL4A, UBR4, UGP2, UGT2B7, UMOD, UNC50, UPF3B, UQCR10, UQCRB, UQCRC1, UQCRC2, UQCRH, USO1, USP11, USP12, USP14, USP47, USP53, UXS1, VAMP2, VAMP3, VASN, VCAM1, VEGFA, VEZF1, VMP1, VPS41, VPS72, VTI1B, WASL, WBP2, WDR13, WDR45B, WDR6, WDR72, WDR74, WFDC1, WHR1, WWP2, WWTR1, XBP1, XRCC5, XRN2, YAP1, YBX1, YIF1A, YPEL5, YWHAH, YWHAQ, YWHAZ, ZBED11, ZBED5, ZCCHC17, ZFAND5, ZFHX3, ZFP36, ZFP36L1, ZHX1, ZNF148, ZNF32, ZNF397, ZNF503, ZNF580, ZNHIT1
Column: CTM2-12-e1010-s009.xlsx-PTdeg_20220519-Peri
Caption: Supporting Information  Click here for additional data file

Paper: PMC9460484 (part 3 of 6)
